Gene lists read by software from the paper's tables and supplementary files (Rummagene). Names were converted to human gene symbols, whatever the organism studied; row order is not kept.

Genes (535): ABHD10 ACAA1 ACAA2 ACAD9 ACADVL ACAT1 ACO2 ACOT9 ACOX1 ACP1 ACP2 ACSF2 ACTN1 ADSS2 AHSA1 AIFM1 AK2 AK3 AKAP12 AKR1B1 ALCAM ALDH18A1 ALDH1B1 ALDH2 ALDH4A1 ALDH7A1 ANPEP ANXA1 ANXA11 ANXA6 AP2A2 AP2S1 APMAP APOL2 APP ARL1 ARRB1 ATOX1 ATP5F1C ATP5F1D ATP5ME ATP5MG ATP5PF ATP5PO ATP6V0D1 ATP6V1B2 ATP6V1E1 ATXN10 B2M BCAP29 BCAT2 BCCIP BCLAF1 BIN1 BTF3 CACYBP CALD1 CALU CAND1 CANX CAP1 CAT CAVIN1 CAVIN2 CBX3 CD151 CD276 CD59 CD9 CDC50A CDS2 CHCHD3 CISD2 CKAP4 CLIC1 CLIC4 CLU CNN2 CNPY2 COL18A1 COLGALT1 COTL1 COX4I1 COX5B COX6C CPOX CPPED1 CPT1A CRIP2 CS CSE1L CSRP1 CTPS1 CTSB CTSC CTSZ CYC1 CYCS CZIB DAB2 DAD1 DBI DBN1 DBNL DDOST DDRGK1 DDX21 DDX3Y DIABLO DLAT DLD DNAJC10 DNAJC13 DNAJC7 DNASE1L1 DNPEP DOCK4 DPP7 DRG1 DUT DYSF ECH1 ECHS1 EDF1 EEA1 EEF1D EEF1G EEF2 EFEMP1 EFHD2 EHD1 EIF2A EIF2S1 EIF3D EIF3K EIF4A1 EIF4A2 EIF5 ENG ENO1 EOGT EPHA2 ERAP2 ERGIC1 ESD ESYT2 ETFA ETFB F11R FAH FAM120A FASN FAU FBLIM1 FDPS FDXR FEN1 FERMT3 FIS1 FKBP4 FKBP8 FKBP9 FLNC FSCN1 FUBP1 GAA GART GATD3 GCLM GGH GLB1 GLG1 GM2A GNB2 GNB4 GNPDA1 GOLGA2 GORASP2 GOT2 GPD2 GPX1 GPX4 GRN HACL2 HADHA HADHB HAGH HAT1 HDAC2 HEBP1 HEXA HEXB HHIP HIBADH HIBCH HINT2 HIP1R HMGB2 HMGCL HMOX1 HMOX2 HOMER3 HSD17B10 HSD17B12 HSD17B4 HSP90AB1 HSPBP1 HSPD1 HSPG2 HSPH1 HTRA2 IARS2 ICAM1 ICAM2 IDH3A IFI16 IMMT IMPDH2 INF2 IPO7 ISYNA1 ITGA2 ITGA3 ITGA6 ITGAV ITGB1 ITGB3 ITPR2 ITPR3 JPT1 JUP KPNA2 KRT18 LAMA4 LAMB1 LAMP1 LAMP2 LAMTOR2 LAMTOR3 LGALS1 LGALS9 LIMA1 LMAN2 LONP1 LPCAT2 LRPAP1 LRPPRC LRRFIP1 LTA4H LUZP1 LXN MACROH2A1 MAN2A1 MAN2B1 MANF MAOA MARCKSL1 MAT2A MAVS MBOAT7 MCM2 MCM5 MCM6 MCM7 MDH2 ME2 MGARP MINPP1 MLEC MMRN1 MRPL10 MRPL13 MRPL19 MRPL23 MRPL37 MRPL39 MRPL4 MRPL49 MRPS30 MTCH2 MTHFD1 MYH10 MYO1C MYO6 MYOF NAGA NAGK NARS1 NASP NCSTN NDUFA10 NDUFA11 NDUFA5 NDUFA7 NDUFA8 NDUFA9 NDUFB10 NDUFB4 NDUFS1 NDUFV1 NDUFV2 NEDD4 NES NEU1 NFU1 NHP2 NID1 NLN NOP56 NOS3 NOVA2 NPC2 NT5DC2 NUCB1 NUP160 NUTF2 NXN OAT OCIAD2 P3H3 P4HB PAFAH1B1 PALLD PAWR PCNA PCYOX1 PDCD6IP PDHB PDIA5 PDIA6 PDLIM7 PECAM1 PELP1 PEPD PFKL PFKP PFN1 PGAM5 PGD PGLS PGRMC2 PHB2 PLBD2 PLOD2 PLOD3 PLS3 PLXND1 PNPLA6 PNPT1 PODXL PON2 PPA2 PPIC PPM1G PPT1 PRCP PRDX1 PRDX3 PRKACA PRKAR2B PRKCSH PRKDC PROCR PRPF8 PSAP PSAT1 PSMA3 PSMA4 PSMB5 PSMB6 PSMG1 PTGES2 PTPA PXDN PYCARD PYGB QKI RAB32 RAB7A RACK1 RALA RALY RAN RANBP1 RBBP7 RBM3 RBX1 RCC2 RCN2 RDX RHEB RPL10 RPL10A RPL11 RPL13 RPL14 RPL15 RPL18 RPL18A RPL19 RPL21 RPL22 RPL23 RPL27 RPL28 RPL29 RPL30 RPL34 RPL35A RPL38 RPL4 RPL5 RPL8 RPN1 RPN2 RPS11 RPS12 RPS13 RPS14 RPS15 RPS16 RPS18 RPS19 RPS21 RPS27 RPS28 RPS3 RPS3A RPS5 RPS8 RPS9 RRAS RRBP1 RRM1 RTN3 RTN4 S100A13 SAMHD1 SAMM50 SBDS SCARB2 SCP2 SCRN1 SDCBP SDF4 SDHA SDHB SERPINB6 SF3A3 SF3B4 SFXN1 SFXN3 SIL1 SLC1A5 SLC25A1 SLC25A11 SLC25A13 SLC25A3 SLC35A4 SLIRP SMARCC2 SNRPF SNTB2 SOD2 SP100 SPARC SPART SPR SRM SSBP1 SSRP1 STAB1 STING1 STOM STOML2 STRAP STX7 SUCLG1 SUGT1 SUPT16H SVIL TAGLN TAGLN2 TAP1 TARS1 TCIRG1 TFRC TIMM50 TIMM8B TMCO1 TMEM43 TMPO TP53I3 TPM1 TPP1 TPT1 TRIM21 TRIM25 TRIM47 TRIP12 TRIP13 TSFM TUBA1B TUBA4A TUBB6 TUFM TXLNA TYMS UAP1 UBE2I UBE2L3 UFM1 UGGT1 UQCRB UQCRC1 UQCRC2 UQCRFS1 UQCRH USP10 UTRN VAC14 VAPA VASP VAT1 VDAC1 VDAC2 VDAC3 VPS45 VWF WDR18 WFS1 YARS1 YBX1 YWHAH ZNF428
Column: 41598_2021_85004_MOESM1_ESM.xlsx-Sheet1-Unnamed_6
Caption: down-regulated in the CTEPH-ECs compared to the HPAEs group, with a ratio’s threshold of **1**  Supplementary Table 1

Genes (86): ACOX1 ACSF2 ACTA1 AHSA1 ALDH1A1 ALDH1B1 ALDH2 ALDH4A1 ANPEP ARF1 ARRB1 BDH2 CAT CD276 CDC50A CDS2 CNN2 COL18A1 CPOX CTSA CTSC CTSD DECR1 DPP7 DUT DYSF ERAP2 ETFA ETFB FDXR FKBP9 GAA GATD3 GGH GIMAP1 GLB1 GPX4 GRN HEXA HEXB HIBADH HIBCH HINT2 HMOX1 HOMER3 HSPG2 ICAM1 ITGB3 LAMP2 LAMTOR2 MAOA MARCKSL1 MCM2 MCM5 MCM6 MGARP MINPP1 MLEC MRPL10 MT-CO2 MYH10 NDUFA7 NDUFA8 PALLD PCYOX1 PECAM1 PLBD2 PLOD2 PLXND1 PODXL PON2 PRCP PRKAR2B PSAP PSAT1 PXDN RPL19 RPS15 SH3BGRL2 SOD2 TAGLN TPP1 TPT1 TUBA4A UCHL1 VWF
Column: 41598_2021_Article_85004.nxml--Gene_names
Caption: down-regulated in the CTEPH-ECs compared to the HPAEs group, with a ratio’s threshold of **1**  List of protein differentially regulated in CTEPH patients versus controlsPLOD2TAGLNTPT1ACTA1HEL-S-53eDUTRPL19ARF1TUBA4ASH3BGRL2PSAT1CNN2MCM5MCM2MCM6PALLDAHSA1RPS15COL18A1ITGB3ETFAMAOACDS2HINT2LAMP2ACOX1MRPL1043,352PODXLPON2ANPEPETFBC21orf33PRKAR2BDECR1MARCKSL1PSAPCTSATMEM30ACOX2MYH10PCYOX1ACSF2PLXND1HSPG2MINPP1HEL-S-130PALDH4A1PECAM1DPP7MGARPNDUFA8HEXACTSCCD276ALDH2DYSFVWFARRB1LAMTOR2NDUFA7HOMER3GLB1FDXRGGHHIBCHGAAFKBP9HIMAP4HEXBCPOXHIBADHDKFZp686E12166hIAN6SOD2PXDNMLECTPP1CATHMOX1GRNhCG_1773630ALDH1B1ICAM1PRCPPLBD2IMAP1GPX4BDH2ERAP2HEL-117

Paper: PMC7946953
